Gene lists read by software from the paper's tables and supplementary files (Rummagene). Names were converted to human gene symbols, whatever the organism studied; row order is not kept.

Genes (262): MEP1A, CLDN23, DSG2, AMN, UGP2, HLA-B, SLC40A1, MUC12, BTG1, IFI27, MYH14, MXD1, BHLHE41, CLDN4, PHGR1, VSIG2, BTNL8, TMC5, GCNT3, TXNIP, HLA-E, SLC67A1, CDHR5, SLC17A4, CLTB, TDP2, FER1L6, LGALS2, FBXW5, CD63, HEPH, CTSD, JOSD1, BCAS1, SFN, MT1M, MT1E, TMEM54, RRBP1, SECTM1, PLAC8, CD177, TJP3, GSN, FAM3D, COL17A1, KLF4, SLC4A4, LRP10, CCL28, SMIM22, TCIRG1, HSD17B2, SPATS2L, CDKN2B, LLGL2, PTPRH, SPINT1, CEMIP2, PRSS3, MT-ND4L, MGAM2, CLDN7, FCGBP, ACADVL, GCC2, SDCBP2, AKAP19, DDX3X, HDHD3, CORO1B, TNFSF10, GUCA2B, CFDP1, MT-ND1, MYLK, CEACAM7, HSPA1A, DST, MT2A, PLA2G10, PDCD6IP, ST14, EDF1, SCNN1B, CAMK2N1, RHOC, SRSF5, ITM2C, H1-2, EFHD2, C11orf86, MCL1, NHERF4, MUC2, MT-ND5, APOBR, KRT19, H2AC6, ITM2B, CEACAM1, GOLM1, SMPD1, CCDC68, CYP3A5, KRT20, MVP, P2RX4, DUOX2, PLAAT2, SRRM2, JUN, CGN, MT-CO3, USP53, ADTRP, HLA-G, MAP1LC3B, CES2, PFKL, EPCAM, MT1H, DHRS9, N4BP2L2, CA4, VAPA, CLCA4, MT-ND4, HLA-A, PKIB, EGLN3, AKAP9, HLA-C, BMP3, XDH, MT-ATP8, ITPRID2, ISG20, SELENOP, SCIN, BEST4, AHNAK, SEMA3B, PKN2, KRTAP13-2, TMPRSS2, TPT1, CD68, ELF3, CDHR2, MT1G, DDX17, AQP8, EPS8L3, CIB1, PTTG1IP, MYO15B, SLC15A1, MISP, PIGR, CCNL1, LSR, SH3BGRL3, HLA-F, HHLA2, MT-ND3, JCHAIN, B2M, MYL12B, TM4SF20, FOSB, NBL1, CTSE, ARL14, ACAA2, RIOK3, SLC30A10, EZR, ENTPD8, TRPM6, LGALS9C, GRN, TCF7L2, C19orf33, MT-CO1, EPS8L2, TCF25, MALL, BSG, CHMP2A, MDK, KRT8, TSPAN3, MT-ATP6, ANPEP, MS4A12, SQSTM1, DDX5, GPA33, CDC42EP5, DUOXA2, CA2, TSPAN1, SPINK4, CYSTM1, SERINC2, MUC4, TRIM31, ABCB1, CDKN1A, LAMB3, TMEM59, CD164, AKAP13, LGALS3BP, ZG16, CTSS, CST3, PPDPF, MYL6, MUC13, CDC42, VMP1, GUCA2A, FABP2, ABCG2, CA1, BICDL2, FABP1, TFF1, GLDN, VAMP8, UBB, C1QTNF12, LYPD8, DNM2, MYL12A, EPS8, AOC1, TCN2, SLC6A19, MYO7B, SLC44A4, FXYD3, PSTPIP1, ISG15, RSRP1, OPTN, BLOC1S1, LIMA1, ACTN4, MT-CYB, TMIGD1, LMO7, UBC, PLXNB2, DSC2, JUND, CKB, GGT1, RAP1B, LCN2
Column: 41392_2020_237_MOESM1_ESM.docx-1-Gene_symbol
Caption: patients, who spanned the cascade from normal colon, adenoma to colorectal cancer (Supplementary Table **S1**)  Supplementary Materials

Paper: PMC7340775
